Source: Rummagene, which extracts columns of genes from supplementary tables. Genes are given as human symbols even where the study used another organism, and not in the table's order.

Genes (58): ALDH1A2, APOBEC3A, ATP8B3, BCL2L15, BHLHA15, BLK, CA12, CADM1, CCR10, CD27, CD69, CD79A, CD79B, CHRM2, COL4A3, COL4A4, COMP, CYP26A1, DPEP2, DSG3, FAM20C, FFAR2, FGF1, GLP1R, GPR18, IGSF10, IRF4, ITGAD, KCNMB1, KRT14, KRT78, LRRN1, MASP1, MEF2B, MFSD2A, MS4A1, MZB1, NDP, NINJ2, NPPC, ODAD1, P2RY14, PADI1, PCSK6, PI15, POU2AF1, PRSS27, RAD18, RET, RHOU, SCNN1D, SLC1A4, SLC7A10, STAR, TENT5C, TMEM190, TMPRSS11D, VPREB3
Column: 12864_2015_1967_MOESM2_ESM.xlsx-Day_7_between_groups-Gene_Name

Genes (1038): A2ML1, ABCA10, ABO, ACACA, ACBD7, ACKR1, ACOT11, ACOX2, ACP5, ACSL5, ACSL6, ACSS2, ADA, ADAM17, ADAM8, ADAMTS12, ADAMTS15, ADAMTS4, ADAMTS6, ADCY5, ADGRE1, ADGRE3, ADGRF1, ADGRF4, ADGRG5, ADHFE1, ADORA1, ADORA2B, ADRB2, AGMAT, AGR2, AGR3, AGT, AHR, AHSG, AIF1, AK7, AK9, AKAP6, ALAS1, ALDH16A1, ALDH1A2, ALG5, AMPD3, ANKMY1, ANKRD22, ANKRD39, ANKRD6, AOAH, APBA2, APLNR, APOBEC1, APOL3, APOLD1, AQP3, ARF6, ARG2, ARHGAP10, ARHGAP15, ARHGAP30, ARHGAP45, ARHGEF25, ARHGEF26, ARID3A, ARPC1B, ARPC5L, ASB10, ASF1B, ASGR2, ASIC2, ATF3, ATP1B3, ATP2B4, ATP6V1B1, ATP8B1, AVPI1, B2M, B3GNT4, B4GALT1, B4GALT5, BACE2, BATF, BCAR3, BCL2A1, BCL2L11, BCL2L14, BCL2L15, BCL3, BCL6, BEND5, BFSP2, BGN, BHLHA15, BHLHE40, BIN2, BLNK, BMP7, BNIPL, BPIFB2, BRINP1, BRMS1L, BTG2, BTK, BTLA, C16orf89, C17orf67, C1GALT1, C1R, C1RL, C1S, C1orf116, C1orf54, C2, C3, C5AR1, C5AR2, C9, CA12, CACNA1H, CACNB2, CAMK2B, CAPG, CAPN14, CAPS2, CARHSP1, CARMIL2, CASP3, CASP7, CASP8, CCDC190, CCDC3, CCDC60, CCDC8, CCDC81, CCDC88B, CCL20, CCL22, CCL24, CCL5, CCNA1, CCNE1, CCR1, CCR10, CCR2, CCR7, CCR8, CCRL2, CD14, CD163, CD180, CD1A, CD27, CD37, CD38, CD3D, CD40, CD44, CD47, CD48, CD53, CD68, CD72, CD79A, CD79B, CD80, CD82, CD83, CD86, CD9, CD93, CDA, CDC42SE1, CDCP1, CDH26, CDKL1, CDKN1A, CDKN2B, CEMIP, CEMIP2, CES1, CFAP263, CFB, CFD, CGREF1, CH25H, CHAC1, CHAF1B, CHI3L1, CHL1, CHPT1, CHRDL1, CHST15, CHST4, CILP, CISH, CIST1, CLCA1, CLCA2, CLDN4, CLEC12A, CLEC1A, CLGN, CLIC1, CLIC2, CLIP4, CMPK1, CNR1, COL13A1, COL17A1, COL22A1, COL4A5, COMP, CORO1A, COTL1, CPZ, CREG1, CRELD2, CREM, CRIP1, CRIPTO, CRISP3, CRLF1, CSF2RB, CSF3, CSF3R, CSK, CSN3, CSRNP1, CST6, CSTA, CSTB, CTHRC1, CTSA, CTSC, CTSH, CTSL, CTSS, CTSZ, CXCL14, CXCL16, CXCL17, CXCL3, CXCL6, CXCR2, CYP27B1, CYP7B1, CYRIB, CYTH4, CYTIP, DAPL1, DCBLD1, DENND2D, DENND3, DERL3, DGKI, DHRS9, DKK1, DLL1, DMD, DMGDH, DMPK, DNAJB11, DNAJB9, DNAJC25, DNAJC3, DNASE2, DOCK8, DPEP2, DRC12, DSC1, DTNA, DUSP1, DUSP2, DUSP4, DUSP5, E2F2, EAF2, ECM1, ECSCR, EDEM2, EDEM3, EDNRB, EGLN3, EGR1, EGR2, EHF, ELF3, ELFN1, ELFN2, ELL2, ENAH, ENDOD1, ENOX1, ENPP3, ENTPD2, ENTPD4, ENTREP1, EPAS1, EPHA2, ERICH2, ERICH3, ERN2, ERO1A, ERO1B, ERP44, ESPL1, ESRRA, ETHE1, ETS1, ETS2, EVA1C, EVI2A, EVI2B, EXOC3L2, F10, F11R, F2RL1, F2RL2, FA2H, FADS3, FAM107B, FAM110A, FAM111A, FAM13B, FAM151A, FAM167B, FAM3B, FAM78B, FAT2, FAT3, FAT4, FBP2, FBXL22, FCER1G, FCER2, FCGBP, FCHO1, FCMR, FER1L6, FERMT2, FERMT3, FGF7, FGFBP1, FGFR3, FICD, FKBP11, FKBP2, FNBP1, FOS, FOSB, FOSL1, FOXA3, FST, FTH1, FTL, FUT2, FXYD3, FXYD5, GAA, GABRD, GAL, GALE, GALNT12, GALNT3, GALNT6, GATA2, GDF15, GGH, GIMAP4, GJB1, GJB2, GLI2, GLMP, GLP1R, GLUL, GMFG, GMIP, GMPPB, GNE, GNPNAT1, GOLGA7B, GOLM1, GPA33, GPR132, GPR137B, GPR142, GPR156, GPR171, GPR18, GPR183, GPR65, GPRC5A, GPRIN3, GPX3, GRB14, GRB2, GREB1L, GREM1, GRIK1, GRIP1, GRK3, GRN, GSAP, GSR, GUCA1A, GZMB, H1-3, HBEGF, HCK, HCLS1, HCST, HERPUD1, HES2, HEXA, HHEX, HIF1A, HIF3A, HIP1R, HK2, HM13, HMCN1, HMGA1, HOMER1, HOXA9, HOXC10, HOXD10, HPD, HS3ST1, HSD11B1, HSD11B2, HSD17B11, HSD17B13, HSH2D, HSP90B1, HSPB8, ICAM2, IER2, IER3, IER5, IFI30, IFNAR2, IFT54, IGFBP1, IGFBP3, IGFBP4, IGFBP7, IGLL1, IKZF1, IKZF3, IL10, IL10RA, IL10RB, IL11, IL12RB1, IL17RD, IL18, IL18RAP, IL1R1, IL1R2, IL1RAP, IL20RB, IL21R, IL2RA, IL2RG, IL4R, IL6, IMPA2, IMPDH1, INAVA, IRAG1, IRAG2, IRF1, IRF4, IRF5, IRF8, ISG20, ISYNA1, ITGBL1, ITIH5, JAKMIP1, JAML, JCHAIN, JUNB, KBTBD12, KCNA3, KCNH2, KCNJ15, KCNK1, KCNK6, KCNMB3, KCNN2, KCNN4, KCNQ1, KCNQ5, KCTD15, KIF21B, KLF15, KLHL7, KNOP1, KRABD3, KRT15, KRT17, KRT19, KRT5, KRT7, LAG3, LAMA3, LAMB3, LAMC2, LAMC3, LAPTM5, LAT2, LCN2, LCP1, LDHA, LEPROTL1, LGALS9, LGMN, LHX6, LIF, LIMD2, LIPH, LIPM, LMAN1, LMOD1, LMTK3, LPAR4, LPAR5, LPXN, LRP2, LRRC25, LRRC36, LRRC43, LRRC66, LTBP2, LY75, LY86, LY9, LY96, LYN, LYPD2, LYPD3, LYPD6B, LYZ, MAB21L1, MAB21L3, MAFF, MALL, MAMDC2, MAN1A1, MANBA, MANF, MAP2K3, MAP3K8, MAP4K1, MAPK13, MAPKAPK3, MATN4, MBD2, MBOAT2, MCL1, MEGF9, MEIS1, MEOX1, MFNG, MGAT2, MGAT4A, MICAL3, MICALL1, MIDN, MILR1, MINDY4, MKI67, MLKL, MMP1, MMP13, MMP25, MMP9, MOGS, MPP3, MREG, MROH6, MSC, MSMB, MST1R, MT1A, MTHFD2, MTUS2, MUC1, MUC13, MUC20, MVP, MXD1, MYD88, MYO1E, MYO1G, MYO5A, MZB1, NAAA, NCALD, NCF1, NCF4, NCKAP1L, NDRG4, NEK6, NELL2, NFAM1, NFASC, NFE2, NFKBIE, NFKBIZ, NHERF1, NKPD1, NLRC5, NMB, NPC2, NR0B1, NR4A1, NR4A2, NR4A3, NT5C3A, NTS, NUAK2, NXPE3, OASL, OCIAD2, ODAD2, OLFM1, OSCAR, OSM, OSMR, P2RX1, P2RX4, P2RX6, P2RY6, P4HTM, PACSIN1, PADI1, PAFAH2, PAQR4, PCBD1, PCK2, PDE4B, PDGFB, PDIA4, PDIA6, PDLIM7, PDZK1, PECAM1, PERP, PF4, PFKFB3, PFKM, PGAP6, PGCKA1, PGK1, PGLYRP1, PGLYRP2, PHLDA1, PI3, PIK3CG, PIK3R5, PILRA, PIM1, PIM3, PINLYP, PIP, PIPOX, PKP1, PLA2R1, PLAU, PLAUR, PLCB1, PLCG2, PLEKHG6, PLEKHN1, PLET1, PLIN4, PLK3, PLP2, PLXDC1, PMP22, POF1B, POU2AF1, POU2F2, PPM1E, PPP1R12A, PPP1R15A, PPP1R16B, PRDX4, PRKAG3, PRKCD, PRKCQ, PRKD2, PRKRA, PRKX, PROS1, PRRC1, PRRX2, PRSS22, PRSS8, PSAP, PSD, PSMB8, PSPH, PSTPIP1, PTAFR, PTCH2, PTGER4, PTGES, PTGS1, PTK2B, PTP4A2, PTPN6, PTPN7, PTPRS, PTPRU, PTPRZ1, PYCARD, QSOX1, RAB20, RAB26, RAB37, RABEP1, RAC2, RALYL, RASD2, RASGRP3, RASSF5, RASSF6, RBM24, RBP1, RBPMS2, RELB, RENBP, RET, RETN, RFK, RFX2, RGMB, RGS1, RGS16, RGS18, RGS19, RGS2, RGS22, RHBDL2, RHOV, RINL, RIPK3, RNASE1, RND1, RND2, RNF149, RNF175, RPRM, RPS6KA3, RRAD, RRM2, RSPH14, RUBCNL, RUNX1, RUNX3, RYR2, RYR3, S100A12, S100A14, S100A2, S100A4, S100A5, S100A8, S100A9, S1PR5, SAA1, SACK1B, SACK1E, SACK1F, SAMD9, SAMHD1, SAMSN1, SAR1A, SASH3, SAT1, SBNO2, SCD5, SCEL, SCLY, SCN1B, SCN2A, SCN4B, SCRN1, SDC1, SDC4, SDF2L1, SEC11C, SEL1L3, SELE, SELENOK, SELL, SELP, SELPLG, SEMA4A, SEMA4B, SEMA4C, SEMA4D, SEMA7A, SEPTIN3, SERP1, SERPINB1, SERPINB12, SERPINB4, SERPINB5, SERPINE1, SERPINF2, SERPING1, SESN1, SFN, SGCG, SGK1, SH2D1A, SH2D3C, SH3BGR, SH3BP2, SHISA5, SIRPA, SIRPB1, SIT1, SKAP2, SLA, SLAMF1, SLAMF7, SLC11A1, SLC12A2, SLC12A8, SLC15A2, SLC16A3, SLC16A6, SLC17A5, SLC17A9, SLC1A4, SLC1A5, SLC20A1, SLC22A23, SLC26A9, SLC2A3, SLC30A7, SLC35A2, SLC35B1, SLC35D2, SLC37A1, SLC43A2, SLC46A2, SLC46A3, SLC4A11, SLC5A1, SLC5A8, SLC66A3, SLC67A1, SLC6A14, SLC6A2, SLC7A10, SLCO2A1, SLCO4A1, SMAP2, SMARCA2, SMOC1, SMPDL3A, SMTN, SNAI1, SOAT1, SOCS3, SOD2, SORBS1, SOX9, SPARCL1, SPCS2, SPCS3, SPDYC, SPEG, SPI1, SPINK1, SPINT1, SPN, SPNS2, SPRED3, SPSB1, SPTSSB, SRGN, SRM, SRXN1, SSTR2, ST3GAL1, ST6GAL2, ST6GALNAC2, STAP1, STAT3, STC1, STEAP3, STEAP4, STING1, STK17A, STK17B, STK26, STMND1, SUGP2, SUSD1, SUSD3, SUSD6, SV2B, SYK, SYNC, SYNM, SYT4, SYTL1, TAC3, TACSTD2, TAP1, TAP2, TARM1, TBC1D10C, TBC1D31, TBXAS1, TC2N, TCF23, TDRKH, TENT5C, TES, TEX12, TEX14, TF, TFF3, TGFA, TGFBR3, TGM2, TGM3, TH, THEMIS2, THRA, TIGIT, TIMP1, TINAGL1, TKTL2, TLDC2, TLN2, TLR2, TM6SF2, TMC5, TMC6, TMC8, TMCC2, TMCO1, TMED2, TMEM100, TMEM131L, TMEM156, TMEM176B, TMEM190, TMEM229B, TMEM41B, TMEM54, TMEM71, TMEM79, TMEM8B, TMPRSS2, TMPRSS3, TMPRSS4, TNF, TNFAIP3, TNFRSF12A, TNFRSF13B, TNFRSF21, TNFRSF6B, TNFRSF9, TNFSF11, TNFSF13, TNFSF15, TNIP1, TNIP3, TNMD, TNS1, TNS4, TOR2A, TOR3A, TPBG, TPST2, TRABD, TRAF1, TRAF3IP3, TRAM1, TREM1, TREML2, TRIB1, TRIB3, TRIM29, TRPM6, TRPV2, TRPV4, TSPAN1, TSPAN13, TSPO, TTC12, TUBA8, TXNDC11, TXNDC5, TYROBP, UBALD2, UBASH3A, UBE2J1, UCHL1, UGCG, UPP1, VAV1, VCAM1, VMP1, VNN1, VPREB3, VTCN1, VWA3B, VWCE, WARS1, WASF1, WIPF3, WLS, WNT3A, WNT4, XBP1, XDH, ZC3H12A, ZFP36, ZHX1, ZMAT4, ZMYND10, ZNF185, ZNF217, ZNF296, ZNF462, ZPBP2, ZSWIM4
Column: 12864_2015_1967_MOESM2_ESM.xlsx-Day_21_between_groups-Gene_Name

Genes (26): CD300LB, CORIN, CTSK, DGAT2, FBXO32, FCN2, GFAP, GLDC, GPX3, IGFBP1, IHH, MYBPC2, NPY1R, PADI4, PAMR1, PMEL, RAB15, REG4, REM1, SLC7A8, SNX10, STC2, THBS2, TMEM100, VGF, XIRP1
Column: 12864_2015_1967_MOESM2_ESM.xlsx-Day_7-21_within_CE-Gene_Name

Genes (15): ACTB, CRIPTO, CSF3, DGAT2, HIF3A, IGFBP1, IL10, IL17A, IL1A, IL1B, IL1R2, IL6, PPIA, S100A9, SERPINB4
Column: 12864_2015_1967_MOESM7_ESM.docx-0-Gene_symbol

Genes (26): CCL20, CCL22, CCL24, CD27, CD38, CD48, CD79A, CD79B, CD80, CXCL14, CXCL17, CXCL3, CXCL6, CXCR2, IL10, IL11, IL18RAP, IL1R2, IL20RB, IL21R, IL6, S100A12, S100A2, S100A5, S100A8, S100A9
Column: 12864_2015_1967_MOESM6_ESM.docx-0-Gene_symbol

Paper: PMC4617749
